Paper: PMC6972755 (part 2 of 3)
Gene lists read by software from the paper's tables and supplementary files (Rummagene). Names were converted to human gene symbols, whatever the organism studied; row order is not kept.

Column: 42003_2020_763_MOESM3_ESM.xlsx-Supplementary_Data_3-Supplementary_Data_3_k-means_cluster_analysis_k_7
Caption: first reconstructed the decidual pathway in vitro using single-cell transcriptomics. As depicted in Fig. **1**  Supplementary Data
Genes (1722): AASDHPPT ABCA8 ABCA9 ABI2 ABI3BP ABLIM1 ACAT1 ACO1 ACSL3 ACSL4 ACTA2 ACTB ACTG1 ACTN1 ACTN4 ACTR2 ACTR3 ADAM10 ADAM12 ADAM33 ADAMTS1 ADAMTS2 ADAMTS5 ADAMTS9 ADAR ADD1 ADD3 ADI1 ADK ADM ADNP ADRA2A ADRA2C AEBP1 AFAP1 AHNAK AHNAK2 AIMP1 AK3 AKAP12 AKAP13 AKAP9 AKIRIN1 ALDH1A1 ALDH1L2 ALDH3A2 ALDH9A1 ANGPT1 ANKLE2 ANKRD11 ANKRD28 ANO6 ANP32A ANP32B ANTXR2 ANXA1 ANXA11 ANXA5 APBB2 APCDD1 APEX1 APLP2 APOD APOE APOL2 APOL6 APOO APP APPL1 ARF1 ARHGAP21 ARHGAP5 ARHGEF12 ARID4A ARID4B ARID5B ARL3 ARL6IP1 ARL6IP5 ARL8B ARLN ARMC9 ARMCX3 ARPC1B ARPC2 ARPC5 ARPP19 ASAH1 ASAP1 ASCC3 ASPH ATF4 ATF6 ATL3 ATN1 ATP13A3 ATP1A1 ATP1B3 ATP2A2 ATP2B1 ATP2B4 ATP5F1E ATP5IF1 ATP5MC3 ATP5ME ATP5MG ATP5PD ATP5PF ATP6AP2 ATP6V0E1 ATP6V1G1 ATRX ATXN1 ATXN2 AZI2 B2M B4GALT1 B4GALT4 BACE1 BAG2 BAG3 BAMBI BASP1 BAZ1A BAZ1B BAZ2A BAZ2B BBX BCAP31 BCAT1 BCCIP BDKRB2 BDP1 BEX3 BHMT2 BICD1 BICD2 BLOC1S6 BMPR2 BNIP3L BOD1L1 BPNT2 BPTF BRD2 BRD3 BRD7 BSG BTBD3 BTBD7 BTF3 BTN2A1 BUD23 BUD31 C11orf96 C12orf75 C1QTNF7 C1S C1orf198 C1orf21 C5orf24 C6orf89 CAB39L CACUL1 CALD1 CALM1 CALM2 CALR CALU CAMSAP2 CAND1 CANX CAP1 CAPN2 CAPN7 CAPZB CARS1 CAST CAV1 CAVIN1 CBX1 CBX5 CBX6 CCDC14 CCDC47 CCDC50 CCDC6 CCDC80 CCDC88A CCN1 CCN2 CCND1 CCNG2 CCNI CCT2 CCT3 CCT5 CCT8 CD151 CD164 CD248 CD44 CD46 CD55 CD59 CD81 CD82 CD99 CDC16 CDC37 CDC42BPA CDC42EP3 CDC50A CDC5L CDC73 CDH11 CDH2 CDKN1A CDKN1C CDV3 CDYL CEBPD CEBPZ CEMIP CEP290 CEP44 CEP57 CEP63 CERK CERT1 CFAP97 CFH CFI CFL1 CFL2 CHD1 CHD3 CHD4 CHD8 CHD9 CHMP2B CHMP4B CHST2 CHSY1 CHURC1 CIRSR CITED2 CKAP4 CKAP5 CLCN3 CLEC2B CLEC2D CLIC4 CLIP1 CLMP CLN5 CLSTN1 CLSTN2 CLTA CLTB CLTC CLU CMTM6 CNBP CNN1 CNN2 CNN3 CNOT2 CNR1 COBLL1 COL12A1 COL14A1 COL15A1 COL1A1 COL1A2 COL3A1 COL4A1 COL4A2 COL5A1 COL5A2 COL6A1 COL6A2 COL6A3 COL7A1 COL8A1 COMT COPB1 COPS2 CORO1C COTL1 COX6B1 COX6C COX7A2L COX7C COXFA4 CPEB4 CPSF2 CPT1A CREB3L2 CREBBP CREG1 CRIM1 CRISPLD2 CRK CRNKL1 CRTAP CRYAB CSDE1 CSGALNACT2 CSNK2A1 CSRP1 CST3 CTCF CTNNA1 CTNNAL1 CTNND1 CTR9 CTSA CTSB CTSC CTSD CTSK CTSL CTTN CTTNBP2NL CUL4B CUL5 CUX1 CWC15 CWC27 CXCL14 CXXC5 CYB5R3 CYCS DAB2 DAD1 DARS1 DAXX DBI DBN1 DCAF5 DCAF6 DCAF7 DCBLD1 DCBLD2 DCN DCPH1 DCTN1 DCTN2 DDAH2 DDB1 DDHD1 DDR2 DDX1 DDX17 DDX18 DDX21 DDX24 DDX27 DDX46 DDX54 DDX6 DECR1 DEGS1 DEK DENR DEPTOR DERL1 DESI2 DHRS3 DHX29 DHX36 DHX9 DIO2 DIPK1A DIXDC1 DKK1 DKK3 DLC1 DLG1 DLGAP4 DNAJA2 DNAJB11 DNAJB4 DNAJC1 DNAJC10 DNAJC13 DNAJC2 DNAJC21 DNAJC3 DNAJC8 DNTTIP2 DPP4 DPYSL2 DPYSL3 DRAM1 DRAP1 DROSHA DSE DSEL DSP DST DSTN DUSP1 DYNC1H1 DYNC1I2 DYNC1LI1 DYNC2I1 DYNLL1 DYNLL2 DYNLRB1 DYNLT1 DYNLT3 ECE1 EDEM3 EDF1 EDIL3 EDNRB EEA1 EEF1A1 EEF1D EEF2 EFCAB14 EFEMP1 EFEMP2 EFR3A EGFR EGR1 EHD2 EID1 EIF2A EIF2AK1 EIF2AK2 EIF2S2 EIF2S3 EIF3D EIF3I EIF3J EIF3M EIF4A1 EIF4A2 EIF4B EIF4E2 EIF4G2 EIF5 EIF5B ELF1 ELF2 ELK3 ELOB ELOC ELOVL5 EMC4 EMC7 EMILIN2 EMP1 EMX2 ENAH ENDOD1 ENO1 ENPP1 ENSA EP300 EPAS1 EPB41L2 EPB41L3 EPDR1 EPRS1 EPS8 ERBIN ERGIC1 ERGIC2 ERLEC1 ERP29 ERP44 ERV3-1 ETF1 ETS2 EXT1 EZR F2R FADS1 FADS2 FAF2 FAM114A1 FAM120A FAM204A FAM32A FAM50A FAM89A FAP FARP1 FAS FAT1 FAU FBLIM1 FBLN1 FBLN5 FBN1 FBXO11 FBXO32 FBXO7 FER FERMT2 FGF1 FGF7 FGFR1 FHL2 FILIP1L FIP1L1 FJX1 FKBP14 FKBP2 FKBP3 FKBP5 FKBP7 FLNA FMR1 FN1 FNBP1L FNDC3A FNDC3B FOSL2 FOXO1 FOXP1 FRMD6 FSTL1 FTH1 FTL FUCA2 FUS FXR1 FYN FYTTD1 G3BP1 GABARAPL1 GADD45A GADD45G GADD45GIP1 GALNT15 GANAB GAPDH GAS1 GBP1 GBP2 GBP3 GBP4 GCC2 GCLC GDI2 GINM1 GJA1 GLIPR1 GLO1 GLRX GLS GLUL GNA12 GNAI1 GNAQ GNAS GNB1 GNB5 GNG11 GNG12 GNL2 GNL3 GNPTAB GOLGA5 GOLGB1 GOLIM4 GOLM1 GOLM2 GPATCH4 GPBP1 GPNMB GPR155 GPR161 GPRC5B GRAMD2B GRB2 GREM1 GRN GSPT1 GSTO1 GSTP1 GTF2F2 GYPC H1-0 H3-3B H6PD HACD3 HADHA HAND2 HAP1 HDAC2 HDGF HDGFL2 HDGFL3 HDLBP HEG1 HEXIM1 HIF1A HINT1 HLA-A HLA-B HLA-E HM13 HMGB1 HMGB2 HMGCS1 HMGN1 HMGN2 HMGN3 HMGXB4 HNMT HNRNPA0 HNRNPA2B1 HNRNPA3 HNRNPD HNRNPDL HNRNPK HNRNPR HNRNPU HNRNPUL1 HNRNPUL2 HOMER1 HOXA10 HSBP1 HSD11B1 HSDL2 HSP90B1 HSPA2 HSPA5 HSPA9 HSPB1 HSPB6 HSPD1 HSPE1 HSPH1 HTR2B HTRA1 IARS1 IBTK ICE1 ID4 IDI1 IER3 IFI16 IFI27 IFI6 IFIT3 IFITM3 IFNAR1 IFT20 IFT54 IFT81 IGF2 IGF2R IGFBP1 IGFBP2 IGFBP3 IGFBP4 IGFBP6 IGFBP7 IKBIP IL10RB IL13RA1 IL15 IL1R1 IL6ST ING1 INHBA INPP4B INSIG1 INSR IP6K2 IPO5 IPO7 IQGAP1 IRAG1 IRF2BP2 IRS1 IRS2 ISCU ISG15 ISLR IST1 ITFG1 ITGA1 ITGA4 ITGA6 ITGAV ITGB1 ITM2B ITPR2 ITPRID2 ITPRIPL2 JAK1 JAZF1 JMJD1C JMY JUN KALRN KANK2 KARS1 KAT6B KCND2 KCTD20 KDELR1 KDELR2 KDM1A KDM2A KDM5B KDR KHDRBS1 KHSRP KIAA1217 KIDINS220 KIF13A KIF1C KIF5B KLF6 KLF9 KLHL42 KMT2A KMT2E KMT5B KPNA4 KPNB1 KRCC1 KRT10 LACTB LAMA4 LAMB1 LAMC1 LAPTM4A LARP4 LARP7 LARS1 LASP1 LAYN LBH LCP1 LDHA LDLR LEFTY2 LEPROT LEPROTL1 LGALS1 LGALS3 LGALS8 LHFPL6 LIMA1 LIMCH1 LIMS1 LITAF LMAN1 LMAN2 LMNA LMO4 LMO7 LMOD1 LONP2 LONRF2 LOX LOXL2 LPAR1 LPGAT1 LPIN2 LPP LRP10 LRPAP1 LRPPRC LRRC58 LRRFIP1 LRRFIP2 LSAMP LSM14A LTAP1 LTBP2 LTN1 LTV1 LUC7L3 LUM LUZP1 MACF1 MACO1 MACROH2A1 MAGED1 MAGED2 MAGI3 MAGT1 MAN1A2 MAN2A1 MANF MAOA MAOB MAP1A MAP1B MAP1LC3B MAP3K20 MAP3K4 MAP3K5 MAP4 MAP4K4 MAP4K5 MAP7D1 MAP7D3 MAPK14 MAPKAP1 MARCKS MASP1 MBD2 MBNL1 MCAM MCC MCFD2 MCL1 MCUR1 MDFIC MDK MDM2 MED1 MED13L MEDAG MEF2A MEIS1 MESD METAP2 METTL9 MFAP1 MFAP4 MFGE8 MFSD1 MGLL MGP MGST1 MIER1 MIMS2 MINDY2 MKLN1 MLEC MME MMP14 MMP2 MORF4L1 MORF4L2 MPHOSPH10 MPHOSPH6 MPHOSPH8 MPRIP MPZL1 MRAS MRC2 MRFAP1 MRFAP1L1 MRPL33 MRPS35 MRPS5 MRPS6 MSANTD4 MSI2 MSN MSRB3 MT-ATP6 MT-ATP8 MT-CO1 MT-CO2 MT-CO3 MT-CYB MT-ND4 MT-ND5 MT-ND6 MTAP MTCH1 MTDH MTHFD2 MTIF3 MTPN MTR MTUS1 MX1 MXRA7 MXRA8 MYADM MYDGF MYH10 MYH9 MYL12A MYL12B MYL6 MYL9 MYLK MYO10 MYO1B MYO1C MYO1E MYO5A MYO6 MYOF NAA15 NABP1 NACA NALF1 NAP1L1 NAP1L4 NARS1 NASP NAV1 NBN NBR1 NCBP3 NCOA4 NCOA7 NCOR2 NDRG1 NDUFA1 NDUFA5 NDUFB2 NDUFS1 NDUFS4 NDUFS5 NEFM NEGR1 NEXN NFE2L1 NFIC NFIX NFKBIA NFYB NID1 NID2 NIFK NIN NIPBL NIPSNAP2 NKAP NKTR NME1 NMT1 NNMT NOAZFP NOL7 NOL8 NONO NOP53 NOP56 NOP58 NPC2 NPEPPS NPTN NR1D2 NR2F2 NRBP1 NRDC NREP NRIP1 NRP2 NSA2 NSD1 NSD3 NT5C2 NT5E NUAK1 NUB1 NUCB1 NUCB2 NUCKS1 NUCLEOLIN NUDT3 NUDT9 NUMA1 NUPR1 OAZ1 OCIAD1 OGA OGFRL1 OLFML2B OPTN ORMDL1 OS9 OSBPL8 OSBPL9 OSMR OST4 OSTC OSTF1 OTULINL OXTR P3H1 P3H2 P3H4 P4HA1 P4HA2 P4HB PA2G4 PABPC1 PABPC4 PAK2 PALLD PALMD PAM PAMR1 PAPOLA PAPPA PAPSS2 PARD3 PARK7 PARM1 PARN PARP14 PARP4 PARP9 PARVA PAWR PBX1 PBXIP1 PCBP1 PCDH18 PCDH20 PCDH7 PCM1 PCMT1 PCNP PCOLCE PCYOX1 PCYT1A PDAP1 PDCD4 PDCD5 PDCD6IP PDCD7 PDE4B PDE4DIP PDE5A PDGFD PDGFRA PDGFRB PDHA1 PDIA3 PDIA4 PDIA6 PDLIM1 PDLIM2 PDLIM5 PDS5A PDS5B PDZRN3 PEA15 PEAK1 PEBP1 PFDN2 PFDN5 PGK1 PGR PGRMC1 PGRMC2 PHACTR2 PHAX PHF14 PHF3 PHGDH PHIP PHLDB2 PHTF2 PICALM PIGT PIK3C2A PIK3R1 PKD2 PKIG PKM PLA2R1 PLAGL1 PLAT PLAUR PLCL1 PLEKHA4 PLIN2 PLOD1 PLOD2 PLPP1 PLPP3 PLRG1 PLS3 PMEPA1 PMP22 PNISR PNN PNPLA8 PNRC1 POLR1F POLR2L POMP PON2 POSTN PPFIA1 PPFIBP1 PPIB PPIG PPM1G PPM1K PPME1 PPP1CB PPP1R12A PPP1R12B PPP1R15A PPP1R7 PPP2CA PPP3CA PPP4R3A PRDM1 PRDM2 PRDX1 PRDX3 PRDX6 PRKAR1A PRKDC PRL PRLR PRMT2 PRNP PRP4K PRPF38B PRRC2B PRRX1 PRSS23 PRXL2A PSAP PSD3 PSIP1 PSMA3 PSMA4 PSMA6 PSMA7 PSMB5 PSMB6 PSMB7 PSMC3 PSMD1 PSMD10 PSMD12 PSMD14 PSMD2 PSMD7 PSME1 PSME4 PTEN PTGR3 PTK7 PTMA PTMS PTN PTP4A2 PTPN1 PTPN11 PTPN12 PTPN13 PTTG1IP PWWP3B PXDN PYGL QKI QPRT RAB10 RAB11FIP1 RAB13 RAB18 RAB1A RAB23 RAB2A RAB31 RAB3B RAB3GAP1 RABGAP1 RAC1 RACK1 RAD23A RAD23B RAD50 RALB RAN RANBP9 RAP1B RARRES2 RB1CC1 RBBP6 RBBP7 RBFOX2 RBM25 RBM27 RBM28 RBM3 RBM6 RBMS1 RBP1 RBPMS RCAN1 RCN1 RCN2 RDH11 RDX REN REST RETREG1 REV3L REXO2 RFTN1 RGCC RGS2 RHOA RHOB RHOBTB3 RHOQ RHOU RIF1 RIN2 RIOK1 RIOK3 RND3 RNF10 RNF13 RNF19A RNF20 ROCK1 ROCK2 RORB RPL10A RPL11 RPL12 RPL13 RPL13A RPL14 RPL15 RPL18 RPL19 RPL22 RPL23 RPL26 RPL27 RPL27A RPL3 RPL30 RPL31 RPL32 RPL34 RPL35 RPL35A RPL36 RPL36AL RPL37 RPL37A RPL38 RPL4 RPL5 RPL6 RPL7A RPLP0 RPLP1 RPLP2 RPN2 RPS12 RPS13 RPS14 RPS15A RPS16 RPS18 RPS19 RPS2 RPS20 RPS21 RPS23 RPS24 RPS25 RPS27A RPS27L RPS29 RPS3 RPS4X RPS5 RPS6 RPS8 RSF1 RSL1D1 RSL24D1 RSRC2 RSRP1 RSU1 RTF1 RTN3 RTN4 RUFY1 RXFP1 RYBP S100A13 S100A6 S1PR3 SAFB2 SAMD9 SAMD9L SAR1A SARAF SAT1 SAV1 SAXO6 SBDS SBNO1 SCAF11 SCARA5 SCARB2 SCD SCP2 SCPEP1 SCRN1 SDC2 SDF4 SEC11A SEC11C SEC23A SEC31A SEC61B SEC62 SECISBP2L SELENOK SELENOM SELENOP SELENOS SELENOW SEMA3A SEMA3B SEMA3C SEMA5A SENP6 SEPTIN11 SEPTIN7 SERBP1 SERF2 SERINC1 SERINC3 SERP1 SERPINE1 SERPING1 SERPINH1 SESN3 SESTD1 SET SETD2 SETD3 SETD7 SETDB2 SETX SF3B1 SF3B2 SFPQ SFRP1 SFSWAP SGCB SGIP1 SGMS2 SH3BGRL SH3BP5 SH3D19 SH3PXD2A SIL1 SIPA1L2 SKIC3 SKIL SKP1 SLC16A1 SLC1A1 SLC1A2 SLC25A24 SLC25A3 SLC25A36 SLC25A6 SLC2A1 SLC2A10 SLC37A3 SLC38A1 SLC38A2 SLC39A6 SLC40A1 SLC5A3 SLC7A2 SLC7A8 SLC8A1 SLFN5 SLMAP SLTM SLU7 SMAD5 SMAP1 SMARCA1 SMARCA2 SMARCA5 SMARCC1 SMARCC2 SMARCE1 SMC1A SMC3 SMC5 SMC6 SMCHD1 SMIM14 SMIM15 SMNDC1 SMOC2 SNCA SNCAIP SNRNP70 SNRPB2 SNRPD2 SNX25 SNX9 SOAT1 SOD2 SOS1 SOX4 SP100 SPAG9 SPARC SPARCL1 SPART SPATS2L SPCS3 SPECC1 SPIN1 SPIRE1 SPOCK1 SPON1 SPON2 SPTAN1 SPTBN1 SPTLC2 SPTSSA SQSTM1 SRI SRP14 SRP72 SRPRA SRRT SRSF11 SRSF3 SSB SSBP1 SSR1 SSR2 SSR3 SSR4 SSRP1 SST ST3GAL1 ST3GAL5 STAMBPL1 STAT1 STAT3 STAU1 STC2 STIM1 STK38 STMN1 STRAP STT3B STX12 SUB1 SUCO SULF1 SULF2 SUPT16H SUPT5H SWAP70 SYAP1 SYF2 SYNCRIP SYNE1 SYNJ2 SYNPO2 SYTL4 TAF13 TAF15 TAF1D TAF7 TAGLN TANK TAOK1 TARDBP TARS1 TBC1D23 TBC1D2B TBL1X TBX3 TCEAL1 TCEAL3 TCEAL4 TCEAL8 TCF12 TCF25 TCF4 TCF7L2 TCOF1 TCP1 TEAD1 TES TFPI TFRC TGFBI TGM2 TGOLN2 THBS1 THBS2 THOC2 THSD7A THY1 TIA1 TIMM17A TIMP1 TIMP2 TIMP3 TJP1 TLK1 TLN1 TM9SF3 TMA16 TMBIM1 TMBIM6 TMED10 TMED9 TMEM123 TMEM132B TMEM14C TMEM165 TMEM167A TMEM263 TMEM43 TMEM45A TMEM50A TMEM59 TMEM87A TMEM87B TMF1 TMSB10 TMSB4X TMX1 TMX3 TMX4 TNFAIP2 TNFRSF12A TNFRSF1B TNKS2 TNPO1 TNRC6B TNS1 TNS3 TOMM7 TOMM70 TOP1 TOP2B TPM1 TPM2 TPM3 TPM4 TPP2 TPR TPST1 TPT1 TRAM1 TRAM2 TRIO TRIR TSC22D1 TSG101 TSHZ1 TSLIG3A TSPAN5 TSPO TSPYL2 TSR1 TTC14 TTC17 TTC3 TUBA1A TUBA1B TUBB TUBB6 TUT7 TXLNA TXN TXNDC12 TXNDC15 TXNIP U2SURP UACA UBA52 UBB UBC UBE2B UBE2H UBE2J1 UBE2L6 UBE2Z UBE3A UBL3 UBL5 UBR5 UBTF UBXN1 UBXN4 UBXN7 UCHL1 UFD1 UFL1 UFM1 UGCG UGGT2 UGP2 UPF2 UQCR10 UQCRB UQCRQ URI1 USO1 USP1 USP15 USP16 USP22 USP46 USP48 USP53 USP7 USP8 UTP23 UTP3 UTRN VAPA VASP VAT1 VCAN VCL VEGFA VEZF1 VGLL3 VIM VMP1 VPS26A VPS29 VPS35 VPS41 WARS1 WASF2 WASHC4 WBP11 WBP4 WDFY1 WDR1 WDR26 WDR43 WIPF1 WIPF2 WIPI1 WNT2 WNT4 WNT5A WSB1 WT1 WWC2 WWTR1 XAF1 XPC XPO1 XPOT XRCC6 XRN1 XRN2 YAP1 YARS1 YBX3 YES1 YIPF5 YIPF6 YME1L1 YPEL5 YWHAB YWHAE YWHAG YWHAH YWHAZ ZBTB38 ZBTB4 ZBTB7A ZC3H13 ZC3H15 ZC3H7A ZCCHC17 ZCCHC24 ZCRB1 ZEB1 ZFAND3 ZFAND5 ZFAND6 ZFP36L1 ZFP36L2 ZFP91 ZFYVE16 ZHX1 ZKSCAN1 ZMAT2 ZMAT3 ZMPSTE24 ZNF117 ZNF146 ZNF148 ZNF248 ZNF292 ZNF326 ZNF331 ZNF33A ZNF37A ZNF804A ZNFX1 ZNHIT6 ZRANB1 ZRANB2

Column: 42003_2020_763_MOESM3_ESM.xlsx-Supplementary_Data_5-Supplementary_Data_5_Marker_genes_of_endometrial_cell_types_and_subsets
Caption: first reconstructed the decidual pathway in vitro using single-cell transcriptomics. As depicted in Fig. **1**  Supplementary Data
Genes (1954): A2M ABCB1 ABCC3 ABCD4 ABHD11 ABI1 ABL2 ACADM ACADSB ACBD5 ACIN1 ACKR1 ACSL3 ACSL4 ACSL5 ACTA2 ACTB ACTN1 ACTN4 ACTR2 ACTR3 ACVRL1 ADAM10 ADAM33 ADAMTS1 ADAMTS9 ADD1 ADGRF5 ADGRL4 ADH5 ADK ADM ADSS2 AFAP1L1 AFAP1L2 AFDN AFTPH AGPAT5 AGPS AGR2 AHCY AHCYL1 AIMP1 AK3 AKAP12 AKAP13 AKAP19 ALCAM ALDH1A1 ALDH1A3 ALDH2 ALDOA AMD1 AMIGO2 AMOTL1 ANAPC11 ANAPC4 ANGPT2 ANKRD11 ANKRD12 ANKRD26 ANLN ANP32A ANP32B ANP32E ANTXR1 ANTXR2 ANXA1 ANXA11 ANXA2 ANXA4 ANXA5 ANXA6 AP1S2 APC APCDD1 APEX1 APH1A APLP2 APOBEC3G APOBR APOD APOE APOL1 APP AQP3 ARAP2 ARF1 ARF4 ARFGAP3 ARFGEF1 ARG2 ARHGAP18 ARHGAP21 ARHGAP29 ARHGAP30 ARHGAP9 ARHGDIB ARHGEF12 ARHGEF7 ARID4A ARID4B ARID5B ARIH2 ARL2BP ARL3 ARL4C ARL5B ARL6IP1 ARL6IP5 ARL8B ARPC1B ARPC2 ARPC3 ARPC5 ARPC5L ARRDC3 ARSD ASAH1 ASPH ASPM ASRGL1 ASXL2 ATAD2 ATF3 ATF4 ATG3 ATL3 ATP11A ATP1A1 ATP1B1 ATP1B3 ATP2A2 ATP2B1 ATP5IF1 ATP5ME ATP5MK ATP6AP2 ATP6V0E1 ATP6V1A ATP6V1C2 ATP6V1D ATP6V1G1 ATP8B1 B2M B3GNT2 B4GALNT3 B4GALT1 BACE1 BACE2 BAG1 BAG3 BAIAP2L1 BASP1 BAZ1A BAZ2B BCAP31 BCAS2 BCAT1 BCL3 BCL6B BCLAF1 BEX3 BFAR BGN BHLHE40 BICD1 BIN2 BIRC3 BKGD BLVRA BMPR2 BNIP3 BNIP3L BRCA1 BRCC3 BRIP1 BST2 BTG1 BTG2 BTG3 BUB1B BUB3 C11orf58 C11orf96 C12orf57 C12orf75 C1R C1S C1orf115 C1orf21 C2CD4A C2CD4B C4BPA C9orf78 CACUL1 CACYBP CALCOCO2 CALCRL CALD1 CALM1 CALM2 CALR CALU CAMLG CANX CAP1 CAPN2 CAPNS1 CAPRIN1 CAPS CAPZA2 CARHSP1 CASP8AP2 CAST CAV1 CAV2 CAVIN1 CAVIN2 CBR1 CBX3 CBX5 CCDC3 CCDC34 CCDC47 CCDC50 CCDC59 CCDC69 CCDC80 CCDC88A CCDC88C CCL3 CCL4 CCL5 CCN1 CCN2 CCNB1 CCND1 CCND2 CCNL2 CCP110 CCT2 CCT5 CD164 CD200 CD247 CD2AP CD34 CD46 CD52 CD55 CD59 CD63 CD69 CD74 CD81 CD9 CD93 CD96 CDC37 CDC42 CDC42BPA CDC42BPB CDC42SE2 CDC50A CDC5L CDCP1 CDH1 CDH11 CDH5 CDK1 CDK5RAP2 CDKN1A CDKN2AIP CDKN3 CDS1 CEBPB CEBPD CEBPZ CELF2 CENPE CENPF CENPK CENPU CEP104 CEP112 CEP128 CEP135 CEP152 CEP290 CEP55 CEP63 CEP70 CEP78 CEP95 CERT1 CFAP20 CFAP298 CFD CFI CFL1 CGGBP1 CGN CHAF1A CHD1L CHD3 CHD4 CHMP1B CHMP2A CHMP4B CHSY1 CIB1 CIT CITED2 CKAP2 CKAP2L CKAP4 CKAP5 CKLF CLDN10 CLDN3 CLDN4 CLDN5 CLDN7 CLEC14A CLEC2B CLEC4E CLIC1 CLIC4 CLIP1 CLSPN CLSTN1 CLTA CLU CMPK1 CMSS1 CMTM6 CNDP2 CNN3 CNOT2 CNTLN CNTRL COL14A1 COL15A1 COL18A1 COL1A1 COL1A2 COL21A1 COL3A1 COL4A1 COL4A2 COL5A1 COL5A2 COL6A1 COL6A2 COL6A3 COLEC11 COMP CORO1A COTL1 COX20 COX6C CP CPAP CPEB4 CPXM1 CREBRF CREM CRIP2 CRISP3 CRISPLD2 CRK CRTAP CRYAB CSGALNACT1 CSNK1E CST3 CSTB CTDSPL2 CTNNA1 CTNNAL1 CTNND1 CTR9 CTSA CTSD CTSW CTTNBP2NL CUX1 CWF19L2 CXCL14 CXCL2 CXCL8 CXCR4 CXXC5 CYB561 CYB5A CYB5B CYBA CYCS CYFIP1 CYLD CYP1B1 CYSTM1 CYTH1 CYYR1 DAAM1 DAB2 DAP DAXX DBI DCAF6 DCAF7 DCBLD2 DCDC2 DCN DCTPP1 DDAH2 DDIT4 DDR1 DDR2 DDRGK1 DDX21 DDX24 DDX3X DDX46 DDX52 DDX55 DDX6 DEFB1 DEGS1 DEK DEPTOR DGKH DHCR24 DHFR DHRS3 DHRS7 DHX15 DIAPH1 DIAPH3 DIPK2B DKK1 DLC1 DLGAP4 DLGAP5 DNAJB1 DNAJB4 DNAJB9 DNAJC10 DNAJC15 DNAJC3 DNAJC9 DNMT1 DNTTIP2 DOCK1 DOCK10 DOCK5 DOCK9 DPP4 DPP8 DPY30 DPYSL3 DSG2 DSP DST DTL DUSP1 DUSP2 DUSP23 DUSP4 DUSP5 DUSP6 DYNC2I1 DYNLRB1 DYNLT1 DYNLT3 DZIP1 EBF1 EBNA1BP2 EBPL ECE1 ECHS1 ECSCR EDN1 EDNRB EEA1 EEF1A1 EEF1B2 EEF2 EFCAB14 EFNA1 EFNB2 EFR3A EGFL7 EGR1 EHBP1 EHD4 EHF EID1 EIF2S2 EIF3H EIF3M EIF4A1 EIF4A3 EIF4B EIF4E3 EIF4G1 EIF4G2 EIF5B ELF1 ELF3 ELK3 ELK4 ELL2 ELOB EMCN EMILIN2 EML4 EMP1 EMX2 ENAH ENG ENSA ENTPD1 ENY2 EPAS1 EPB41L2 EPB41L3 EPCAM EPHA2 EPHB4 EPS8 ERBB3 ERBIN ERC1 ERG ERGIC1 ERH ERLEC1 ERLIN1 ERO1A ERRFI1 ESAM ESF1 ETS1 ETS2 ETV3 ETV6 EVL EXOSC8 EXOSC9 EZH2 EZR FAHD1 FAM107B FAM110C FAM110D FAM111A FAM114A1 FAM120AOS FAM149A FAM162A FAM171A1 FAM177A1 FAM3C FAM43A FANCD2 FANCI FAU FBL FBLIM1 FBLN1 FBLN2 FBN1 FBXL5 FBXO32 FBXW7 FDPS FEN1 FERMT2 FEZ2 FGD4 FGFR1 FGFR1OP2 FILIP1L FKBP1A FKBP2 FKBP5 FLNA FLNB FLT1 FMNL2 FN1 FNBP1 FNBP1L FNBP4 FNDC3B FOS FOSB FOSL2 FOXO1 FOXP1 FRMD4B FRYL FSCN1 FSTL1 FTH1 FTL FUBP3 FXYD3 FYB1 FYN FYTTD1 G0S2 G3BP2 GABARAPL1 GABPB2 GABRP GADD45A GADD45B GALNT1 GALNT11 GALNT3 GALNT7 GAPDH GARRE1 GATA2 GATA3 GBP1 GBP2 GCC2 GCNT3 GDF15 GEM GFPT1 GGCT GIMAP4 GIMAP8 GJA1 GLIPR1 GLO1 GLRX3 GLTP GMNN GNAI2 GNAI3 GNAS GNB5 GNG11 GNG12 GNLY GNPTAB GNS GOLGA2 GOLGA5 GOLGA8A GOLGA8B GOLIM4 GOLM1 GOLM2 GOLPH3 GPATCH4 GPCPD1 GPN3 GPR160 GPX1 GPX3 GPX4 GRAMD1C GRAMD2B GRB10 GRB2 GRN GSPT1 GSTP1 GTF2A2 GTF3C6 GTSE1 GUCY1A1 GUCY1A2 GUK1 GZMA GZMB H1-0 H2AC6 H2AZ1 H2AZ2 H3-3B H4C3 HACD3 HAND2 HAP1 HAUS1 HBEGF HCLS1 HDAC2 HDAC7 HDGFL3 HEBP2 HELLS HELZ HERC1 HERPUD1 HES1 HEXIM1 HIF1A HIGD1A HINT1 HIP1 HIRIP3 HJURP HLA-A HLA-B HLA-C HLA-DRA HLA-E HLA-F HLTF HM13 HMGB1 HMGB2 HMGCR HMGCS1 HMGN1 HMGN2 HMGN5 HMMR HNMT HNRNPA0 HNRNPA1 HNRNPA2B1 HNRNPD HNRNPK HNRNPL HNRNPM HNRNPR HOMER2 HOOK1 HOPX HOXA10 HOXB7 HOXD10 HOXD9 HPF1 HSP90AA1 HSP90AB1 HSP90B1 HSPA14 HSPA1A HSPA1B HSPA2 HSPA8 HSPA9 HSPB1 HSPE1 HSPG2 HTATSF1 HTRA1 HYAL2 IBTK ICA1 ICAM1 ID1 ID2 ID3 ID4 IDH2 IDI1 IDO1 IER2 IER3 IFI16 IFI27 IFITM2 IFITM3 IFT25 IFT54 IFT81 IGF1 IGF2 IGFBP2 IGFBP3 IGFBP4 IGFBP5 IGFBP7 IK IKBIP IL13RA1 IL1R1 IL2RB IL2RG IL32 IL33 IL6R IL6ST ILRUN IMMT IMPDH2 ING2 INPP4B INSIG1 INSR INTS10 IQGAP1 IQGAP2 IRF1 IRF2BP2 IRF2BPL IRS2 IRX3 ISG20 ISLR ITGA1 ITGA6 ITGAL ITGAX ITGB1 ITGB8 ITIH5 ITM2A ITM2B ITPKC ITPR2 ITPRID2 ITSN1 ITSN2 IVNS1ABP JAG1 JAK1 JARID2 JAZF1 JMJD1C JOSD1 JPT1 JUN JUNB JUP KANK2 KARS1 KBTBD2 KCNAB3 KCNK1 KDELR1 KDM1A KDR KHDC4 KHDRBS1 KIAA1217 KIF11 KIF13B KIF14 KIF15 KIF1C KIF20B KIF23 KIF3A KIF3B KIF4A KIF5B KLF10 KLF2 KLF3 KLF4 KLF5 KLF6 KLF9 KMT2E KNL1 KPNA2 KPNA3 KPNB1 KRCC1 KRT18 KRT19 KRT7 KRT8 KTN1 LACTB2 LAD1 LAMA2 LAMA4 LAMB1 LAMB3 LAMC1 LAMP1 LAMP2 LAP3 LAPTM4B LARP1B LARP7 LARS1 LASP1 LAYN LBH LBR LCP1 LCP2 LDB2 LDHA LDHB LDLR LEPR LEPROT LGALS1 LGALS3 LGALS3BP LGMN LHFPL6 LIFR LIG1 LIMA1 LIMS1 LITAF LLGL2 LMAN2 LMNA LMNB1 LMO2 LMO4 LMO7 LMOD1 LRATD2 LRCH1 LRPAP1 LRRC58 LRRC59 LRRFIP1 LRRFIP2 LSM3 LSM4 LSM5 LTBR LTV1 LUC7L LUC7L3 LUM LUZP1 MACF1 MACO1 MACROH2A1 MAD2L1 MAF MAFF MAFG MAFK MAGED1 MAGED2 MAGI1 MAGOH MAGOHB MAL2 MAN1A2 MAN2A1 MAOA MAOB MAP1B MAP1LC3B MAP3K20 MAP3K5 MAP3K8 MAP4 MAP4K4 MAP7 MAPK6 MARCKS MARCKSL1 MASTL MBD2 MBNL1 MBTPS1 MCAM MCL1 MCM3 MCM4 MCM6 MCUR1 MDFIC MDK MEAF6 MECOM MED13L MEDAG MEF2A MEF2C MEIS1 MEIS2 MELK MET METAP2 METTL9 MFAP1 MFF MFGE8 MFHAS1 MFSD2A MFSD6 MGLL MGP MGST1 MGST3 MICAL1 MIDEAS MIDN MIMS2 MIS18BP1 MITF MKI67 MKNK2 MKRN1 MLEC MME MMP14 MMRN1 MNAT1 MOAP1 MOB1A MORF4L2 MPC1 MPC2 MPRIP MPZL2 MRPL20 MRPL33 MRPS25 MSH2 MSH6 MSN MSX1 MT-CO1 MT-ND5 MT-ND6 MT1E MT1F MT1G MT2A MTF1 MTHFD2 MTR MTUS1 MXRA8 MYADM MYC MYDGF MYH10 MYH11 MYH9 MYL12A MYL12B MYL6 MYL9 MYLK MYO10 MYO1B MYO1C MYO5C MYO6 MYOF MZT2B N4BP1 NAA20 NAA38 NAA50 NAB1 NABP1 NACA NACA2 NAE1 NAMPT NANS NAP1L1 NAP1L4 NARF NASP NBR1 NCAM1 NCAPD2 NCAPG NCAPG2 NCKAP1 NCOA7 NDC80 NDRG1 NDUFA1 NDUFAF2 NECTIN2 NEDD9 NEK3 NES NET1 NFAT5 NFE2L2 NFIA NFIB NFIL3 NFKB1 NFKBIA NFKBIZ NHERF2 NHP2 NIBAN2 NID1 NIFK NIPSNAP2 NLGN4X NME1 NNMT NOL8 NOP53 NOP56 NOSTRIN NOTCH4 NPC2 NPDC1 NPEPPS NPNT NR2F1 NR2F2 NR3C1 NR4A1 NR4A2 NR4A3 NR5A2 NRARP NREP NRIP1 NRP1 NSA2 NSD2 NSD3 NSL1 NSRP1 NT5C2 NT5E NUAK1 NUCB2 NUCKS1 NUF2 NUP62 NUPR1 NUSAP1 OAF OAZ2 OCIAD2 ODC1 ODF2L OFD1 OLFML2B OLFML3 OPTN ORC6 ORMDL2 OSBPL1A OSBPL8 OSR2 OSTC OTUD4 OTULIN OXSR1 P4HB PA2G4 PABPC1 PAEP PAICS PALLD PALMD PAPSS1 PARM1 PARP1 PARP4 PATJ PAWR PAX8 PBK PBX1 PCBP1 PCBP2 PCDH17 PCLAF PCM1 PCMT1 PCNA PCNP PCNT PCOLCE PCYOX1 PDAP1 PDCD10 PDCD4 PDCD5 PDE4B PDGFRA PDIA3 PDIA4 PDK4 PDLIM1 PDLIM5 PDZD8 PDZRN3 PEA15 PEAK1 PELI1 PER2 PERP PFDN5 PFKL PFKP PFN1 PGK1 PGR PGRMC1 PGRMC2 PHACTR2 PHACTR4 PHF14 PHF19 PHF20L1 PHKB PHLDB1 PHYHIPL PICALM PIGR PIK3C2A PIK3R1 PIK3R3 PIM1 PIM3 PIP4K2A PITPNB PKIG PKM PKN2 PKP4 PLAAT3 PLAAT4 PLAT PLAUR PLCB1 PLCB4 PLCL1 PLEK PLEKHA1 PLEKHA4 PLEKHA5 PLEKHB2 PLEKHG1 PLEKHH2 PLEKHO1 PLIN2 PLIN3 PLK2 PLPP1 PLPP3 PLPP5 PLS3 PLXND1 PMAIP1 PMEPA1 PMP22 PNPLA8 PNRC1 POC1B-GALNT4 PODXL POGLUT3 POGZ POLD3 POLR1F PPFIBP1 PPIB PPIG PPIL4 PPM1B PPM1F PPM1G PPP1R10 PPP1R12A PPP1R15A PPP1R15B PPP1R3B PPP1R9A PPP2R5A PPP2R5E PPP3CA PPP4R1 PPP4R3A PRC1 PRCP PRDX1 PRDX5 PRDX6 PRF1 PRKCH PRKDC PRKX PRLR PRNP PRPF19 PRPF38A PRPF38B PRPS2 PRRC2C PRRG4 PRRX1 PRSS23 PRUNE2 PRXL2A PSAP PSIP1 PSMA4 PSMB5 PSMC3 PSMD2 PSME2 PSME3IP1 PTBP3 PTEN PTGDS PTGES3 PTGR1 PTK2 PTMA PTMS PTN PTP4A1 PTPN1 PTPN11 PTPN12 PTPN13 PTPN14 PTPRB PTPRC PTPRE PTPRF PTTG1IP PXDN PXN QKI RAB11A RAB11FIP1 RAB13 RAB1A RAB21 RAB2A RAB31 RAB5A RAB6A RAB8B RABEP1 RABGAP1 RAC1 RAC2 RACK1 RAD21 RAD50 RAI14 RALB RALBP1 RALGAPA2 RALGDS RAN RANBP2 RANGAP1 RAP1A RAP2A RAPGEF2 RARRES1 RASAL2 RASD1 RASEF RASSF5 RBBP4 RBBP6 RBBP7 RBBP8 RBFOX2 RBL2 RBM17 RBM22 RBM39 RBM47 RBMS1 RBP1 RBPMS RCN1 RDH11 RDX REEP5 REL RERE RESF1 REST RETREG1 REV3L RFC4 RFLNB RFXANK RGCC RGL1 RGS1 RGS16 RGS3 RGS5 RHEX RHOA RHOB RHOBTB3 RHOC RHOH RHOJ RHOQ RHOU RHPN2 RIMKLB RIOK3 RIPK2 RIPK4 RNASE1 RNASET2 RND3 RNF125 RNF145 RNF168 RNF19A RNF213 RNF7 ROBO4 ROCK1 ROCK2 RORB RPF2 RPL10A RPL11 RPL12 RPL13 RPL13A RPL14 RPL15 RPL18 RPL19 RPL22 RPL22L1 RPL23 RPL23A RPL26 RPL27 RPL27A RPL3 RPL30 RPL31 RPL32 RPL34 RPL35 RPL35A RPL36 RPL37 RPL37A RPL38 RPL39 RPL4 RPL41 RPL5 RPL6 RPL7A RPL8 RPL9 RPLP0 RPLP2 RPN1 RPN2 RPS11 RPS12 RPS13 RPS14 RPS15A RPS16 RPS18 RPS19 RPS2 RPS20 RPS23 RPS24 RPS25 RPS27A RPS3 RPS4X RPS5 RPS6 RPS6KA5 RPS7 RPS8 RPS9 RPSA RRAD RRAGA RRM1 RRM2 RSL1D1 RSRC1 RTN3 RTN4 RUFY3 RUNX3 RUVBL1 RXFP1 RYBP S100A10 S100A11 S100A13 S100A14 S100A16 S100A4 S100A6 S100P S1PR3 SAFB2 SAMD3 SAMD5 SAMHD1 SAMSN1 SARAF SAT1 SCAMP1 SCAPER SCCPDH SCGB2A1 SDC4 SDCBP SDCBP2 SEC11C SEC14L1 SEC31A SEC62 SEC63 SECISBP2L SELE SELENOF SELENOK SELENOP SELENOS SELENOW SEMA4C SEMA4D SEMA5A SENP7 SEPHS2 SEPTIN11 SEPTIN6 SEPTIN7 SEPTIN9 SERINC1 SERP1 SERPINB1 SERPINB6 SERPINE1 SERPINF1 SERPING1 SERPINH1 SERTAD1 SESN3 SESTD1 SF3A3 SF3B2 SFN SFRP1 SFRP4 SGCB SGK1 SGMS2 SGO1 SGO2 SH2D4A SH3BGRL SH3BGRL3 SH3BP5 SH3KBP1 SH3PXD2A SH3YL1 SHANK3 SHC1 SHCBP1 SHISA5 SHROOM3 SHTN1 SIK1 SIN3A SINHCAF SIPA1L2 SIVA1 SKA2 SLA SLAIN2 SLC15A1 SLC15A4 SLC16A1 SLC18A2 SLC1A1 SLC20A1 SLC25A25 SLC25A5 SLC25A6 SLC26A2 SLC2A3 SLC34A2 SLC38A1 SLC38A2 SLC39A10 SLC39A6 SLC39A7 SLC3A1 SLC40A1 SLC44A1 SLC44A4 SLC7A2 SLF2 SLFN13 SLFN5 SLK SLMAP SLPI SMAD1 SMAD5 SMARCA1 SMARCC1 SMC1A SMC2 SMC3 SMC4 SMC6 SMCHD1 SMIM14 SMIM30 SNRK SNRNP70 SNRPB SNRPD1 SNRPD2 SNRPD3 SNX29 SNX3 SNX9 SOCS3 SOD2 SOWAHC SOX4 SP100 SPAG9 SPARC SPARCL1 SPART SPATS2 SPC25 SPDL1 SPG7 SPINT2 SPON1 SPON2 SPP1 SPRY1 SPTBN1 SPTLC2 SPTLC3 SPTSSA SQSTM1 SRD5A3 SREK1 SREK1IP1 SRGN SRI SRP54 SRP9 SRRM1 SRRM2 SRSF1 SRSF2 SRSF3 SRSF4 SRSF5 SRSF7 SSB SSR3 SSRP1 STARD7 STAT3 STAU1 STAU2 STC1 STIM2 STK17A STK17B STK24 STK3 STK4 STMN1 STOM STRBP STRN3 STX18 SUCO SULF1 SULF2 SUN1 SUPT16H SUZ12 SWAP70 SYAP1 SYK SYNE2 SYNPO2 SZRD1 TACC1 TACC3 TACSTD2 TAF13 TAGLN TAGLN2 TAMALIN TANC1 TAOK3 TAX1BP1 TBC1D4 TBCD TBL1X TBL1XR1 TBX3 TC2N TCEAL1 TCEAL3 TCEAL4 TCEAL9 TCERG1 TCF12 TCF4 TCF7L2 TCIM TCP1 TENT5A TERF2IP TES TFPI2 TFRC TGFBI TGFBR2 TGFBR3 TGM2 THBD THBS1 THOC1 THUMPD1 THY1 TIAM1 TIE1 TIMELESS TIMP1 TIMP2 TIMP3 TINAGL1 TIPE1 TJP1 TK1 TLE1 TLN1 TM4SF1 TM4SF18 TM9SF2 TM9SF3 TMBIM1 TMBIM6 TMC4 TMC5 TMED10 TMED2 TMED5 TMEM101 TMEM123 TMEM154 TMEM165 TMEM245 TMEM43 TMEM50A TMEM59 TMEM70 TMEM87A TMOD3 TMPO TMPRSS4 TMSB10 TMSB4X TMX4 TNFAIP2 TNFAIP3 TNFRSF1B TNFSF10 TNRC6A TNS2 TOB1 TOB2 TOMM20 TOP2A TOPBP1 TOPORS TP53BP1 TP53BP2 TPD52 TPD52L1 TPI1 TPM1 TPM2 TPM3 TPM4 TPR TPRKB TPX2 TRA2B TRAF4 TRAF5 TRAK2 TRAM1 TRIB1 TRIB2 TRIM24 TRIM26 TRIM27 TSC22D1 TSC22D3 TSG101 TSHZ2 TSPAN1 TSPAN14 TSPAN3 TSPAN5 TSPO TSR1 TTC3 TUBA1A TUBA1B TUBA1C TUBB TUBB4B TUBB6 TUT7 TXN TXNIP TXNRD1 TYMS TYROBP U2AF1 UACA UBA2 UBALD2 UBC UBE2B UBE2D2 UBE2H UBE2J1 UBE2L6 UBE2T UBL3 UBN1 UBTD2 UFC1 UFD1 UGCG UHRF2 UPF3B UPK1B UQCRB USP1 USP25 USP36 USP47 USP53 USP9X UTRN VAMP8 VASP VBP1 VCAN VCL VEGFA VIM VMP1 VPS13C VPS26A VPS29 VPS35 VPS37B VPS41 VPS4B VWF WAPL WBP11 WBP4 WDR1 WDR45B WEE1 WIPF1 WIPI2 WLS WNT5A WSB1 WTAP WWC1 WWC2 WWTR1 XAF1 XCL2 XRCC5 YBX1 YBX3 YES1 YIPF6 YME1L1 YOD1 YPEL2 YPEL5 YTHDF3 YWHAH YWHAZ ZBED1 ZBTB1 ZBTB10 ZBTB21 ZBTB43 ZC3H13 ZC3H14 ZC3H18 ZC3HAV1 ZCCHC17 ZCCHC24 ZEB1 ZFAND5 ZFAND6 ZFHX3 ZFP36 ZFP36L1 ZFP36L2 ZFP91 ZFYVE16 ZGRF1 ZHX1 ZKSCAN1 ZMIZ1 ZMPSTE24 ZMYND8 ZNF146 ZNF165 ZNF207 ZNF217 ZNF22 ZNF331 ZNF428 ZNF608 ZNF622 ZNF664 ZNF90
